Source: Rummagene, which extracts columns of genes from supplementary tables. Genes are given as human symbols even where the study used another organism, and not in the table's order.

Genes (6): PKP2, SNTA1, CAV3, LDB3, RANGRF, SLMAP
Column: v1.xml-Table_2-SCIP

Genes (8): SLMAP, GPD1L, PKP2, SNTA1, SCN5A, RANGRF, CAV3, LDB3
Column: v1.xml-Table_2-Gene_name

Paper: PMC4226528
